Gene lists read by software from the paper's tables and supplementary files (Rummagene). Names were converted to human gene symbols, whatever the organism studied; row order is not kept.

Genes (9): MMP2 MMP9 SIRT1 SIRT2 SIRT3 SIRT4 SIRT5 SIRT6 SIRT7
Column: FEB4-12-1657.nxml--Gene_name
Caption: Total cellular RNAs were isolated with TAKARA RNA‐iso Reagent (Cat no. 9**1**)  Primer sequences used for mRNA abundance analysis18s rRNASIRT1SIRT2SIRT3SIRT4SIRT5SIRT6SIRT7MMP9MMP2HIF1α

Paper: PMC9433826
